Paper: PMC6762192
Source: Rummagene, which extracts columns of genes from supplementary tables. Genes are given as human symbols even where the study used another organism, and not in the table's order.

Column: pntd.0007696.s001.docx-0-Genes
Caption: the MB leprosy patients, their clinical subgroups and the control groups are shown in **S1 Table**  Distribution of KIR gene frequencies in multibacillary leprosy patients, clinical subgroups and controls (healthy household contacts and healthy subjects).(DOCX)  Click here for additional data file
Genes (10): KIR2DL1 KIR2DL2 KIR2DL3 KIR2DS1 KIR2DS2 KIR2DS3 KIR2DS4 KIR2DS5 KIR3DL1 KIR3DS1
